Paper: PMC3210799
Gene lists read by software from the paper's tables and supplementary files (Rummagene). Names were converted to human gene symbols, whatever the organism studied; row order is not kept.

Column: pone.0027346.s002.doc-0-
Caption: oncogenes were dramatically repressed by PRDM5, such as CDK4, TWIST1, and MDM2 (Figure 9A, **Table S1**)  Real-time PCR of PRDM5 target genes. Modulation of multiple genes by PRDM5 expression in HEK293 and HONE1 cells was evaluated by real-time PCR. Data were obtained from three independent experiments and presented as relative average ratio. The expression of target genes in PRDM5-transfected cells were normalized to those in vector controls, GAPDH was used as internal control. p<0.05 was considered as statistical significance by Student's t-test.(DOC)  Click here for additional data file
Genes (32): ADAMTS6 BAX BMI1 CCND1 CCND2 CDK2 CDK4 CDK6 CDK8 CHD1L DKK1 E2F3 EZH2 HDAC9 ID1 ID2 KISS1 MDM2 MYBL1 MYC PAX6 PIAS3 RHOBTB3 SOCS3 STAT3 STAT5B TGFB2 TP53 TRIB2 TWIST1 WNT10B WNT4
